Paper: PMC10804382
Source: Rummagene, which extracts columns of genes from supplementary tables. Genes are given as human symbols even where the study used another organism, and not in the table's order.

Column: 1415-4757-GMB-46-03-s1-e20230125.nxml-Table_2_--Gene
Genes (21): HNRNPL, RUBCNL, ADGRF5, ME3, ARHGAP4, INTS6, SENP3, SHKBP1, EDC4, MRAP, ZGRF1, CABCOCO1, GKAP1, DNAJA3, DYNC1LI2, SSBP3, TLNRD1, DXO, HEXD, PSTPIP2, SLC7A1

Column: 1415-4757-GMB-46-03-s1-e20230125.nxml-Table_3-PBS
Genes (8): PKD1L2, HERC2, CHRFAM7A, TPSB2, WASHC2A, LRRC37A, RGPD3, NOMO3
